Paper: PMC10192498
Gene lists read by software from the paper's tables and supplementary files (Rummagene). Names were converted to human gene symbols, whatever the organism studied; row order is not kept.

Column: 12672_2023_677_MOESM4_ESM.xlsx-TCGA-LIHC_49DEGs-DEGs; 12672_2023_677_MOESM4_ESM.xlsx-GSE25097_49DEGs-DEGs; 12672_2023_677_MOESM4_ESM.xlsx-GSE45267_49DEGs-DEGs; 12672_2023_677_MOESM4_ESM.xlsx-GSE36376_49DEGs-DEGs
Caption: Additional file 4—Table of 49 DEGs with log2FC and p-value
Genes (49): YY1AP1, SQSTM1, ACSL4, TUBE1, NQO1, CDO1, GOT1, ALOX15B, CBS, STMN1, MT1G, SLC2A3, ATF3, ZFP36, NNMT, CAPG, RRM2, PCK2, AKR1C3, DUSP1, HBA1, HMOX1, SRXN1, PTGS2, SCD, SLC7A11, NOX4, PLIN2, LURAP1L, GPT2, HSPB1, ACSL3, TFRC, CDKN2A, GCH1, TXNRD1, PSAT1, JDP2, G6PD, HELLS, ASNS, AURKA, DUOX1, IFNG, NOS2, CS, DNAJB6, PRKAA2, FADS2
